Source: Rummagene, which extracts columns of genes from supplementary tables. Genes are given as human symbols even where the study used another organism, and not in the table's order.

Genes (1288): A1BG, A2M, AAK1, AARS1, ABAT, ABHD10, ABHD14B, ABLIM2, ACAN, ACAT1, ACAT2, ACLY, ACO1, ACO2, ACOT13, ACOT7, ACP1, ACP2, ACTA1, ACTB, ACTBL2, ACTG2, ACTN1, ACTN2, ACTN4, ACTR1A, ACTR1B, ACTR2, ACTR3, ACYP2, ADAM22, ADAM23, ADD1, ADD2, ADD3, ADGRL3, ADH5, ADPRS, AGAP3, AGRN, AGT, AHCY, AHCYL1, AHCYL2, AHNAK, AHSA1, AHSG, AK1, AK5, AKAP12, AKR1A1, AKR1B1, AKR7A2, ALAD, ALB, ALCAM, ALDH1A1, ALDH1L1, ALDH2, ALDH4A1, ALDH5A1, ALDH6A1, ALDH7A1, ALDH9A1, ALDOA, ALDOC, AMBP, AMPH, ANK2, ANK3, ANXA1, ANXA11, ANXA5, ANXA6, ANXA7, AP2A1, AP2A2, AP2B1, AP2M1, AP2S1, AP3B2, APCS, APEH, APLP1, APMAP, APOA2, APOD, APOE, APOH, APP, APPL1, AQP1, AQP4, ARF3, ARF4, ARHGDIA, ARL6IP5, ARPC1A, ARPC2, ARPC3, ARPC4, ARRB1, ARSA, ASAH1, ASPRV1, ASRGL1, ATL1, ATP1A1, ATP1A2, ATP1A3, ATP1B1, ATP1B2, ATP1B3, ATP2A2, ATP2B1, ATP2B2, ATP2B3, ATP2B4, ATP5F1A, ATP5F1B, ATP5F1C, ATP5F1D, ATP5ME, ATP5MF, ATP5PB, ATP5PD, ATP5PO, ATP6V0A1, ATP6V0D1, ATP6V1A, ATP6V1B2, ATP6V1C1, ATP6V1D, ATP6V1E1, ATP6V1F, ATP6V1G1, ATP6V1G2, ATP6V1H, ATP8A1, AZGP1, BAG6, BASP1, BCAM, BCAN, BCL2L13, BDH2, BIN1, BKGD, BLVRA, BLVRB, BPIFA1, BPIFB1, BRK1, BSG, BSN, C1QB, C1QBP, C1QC, C3, C4A, C5, C7, C9, CA1, CA2, CACNA2D1, CADM2, CADM3, CADM4, CADPS, CALB2, CALM1, CALML3, CALML5, CALR, CAMK2A, CAMK2B, CAMK2D, CAMK2G, CAMKV, CAND1, CANX, CAP1, CAP2, CAPG, CAPN1, CAPN2, CAPNS1, CAPNS2, CAPS, CAPZA1, CAPZA2, CAPZB, CARD18, CARNS1, CARS1, CASKIN1, CAT, CBR1, CBR3, CCT2, CCT3, CCT4, CCT5, CCT6A, CCT7, CCT8, CD109, CD163, CD200, CD44, CD47, CD59, CD81, CDA, CDC37, CDC42, CDC50A, CDH13, CDH2, CDS2, CDSN, CEND1, CFAP47, CFH, CFL1, CFL2, CHI3L1, CHL1, CHMP4B, CKB, CKM, CKMT1B, CLASP2, CLEC3B, CLIC1, CLIC4, CLIP2, CLSTN1, CLTA, CLTB, CLTC, CLU, CMAS, CMPK1, CNDP1, CNDP2, CNP, CNPY2, CNRIP1, CNTN1, CNTN2, CNTN4, CNTN5, CNTNAP1, CNTNAP2, COL1A1, COL1A2, COL25A1, COL4A2, COL6A1, COMT, COPB2, COPS3, COPS4, COPS7A, CORO1A, CORO1B, CORO1C, COTL1, COX4I1, COX5A, COX5B, COX6B1, COX7A2, COXFA4, CPA4, CPE, CPLX2, CPM, CPNE5, CPNE6, CPPED1, CPQ, CPS1, CRIP2, CRKL, CRMP1, CRYAB, CRYL1, CRYM, CRYZ, CS, CSNK2A1, CSRP1, CST3, CST4, CST6, CSTA, CSTB, CTBP1, CTNNA2, CTNNB1, CTNND2, CTSA, CTSB, CTSC, CTSD, CTSG, CTSV, CTTN, CUTA, CYB5R3, CYC1, CYCS, CYFIP1, CYFIP2, CYRIA, CYRIB, DBI, DBN1, DBNL, DCD, DCLK1, DCTN1, DCTN2, DCTN4, DCXR, DDAH1, DDAH2, DDB1, DDOST, DDT, DDX17, DDX39B, DDX3X, DDX6, DECR1, DEFA3, DES, DHX15, DHX9, DIP2B, DKK3, DLAT, DLD, DLG2, DLG4, DLST, DMBT1, DMKN, DMTN, DNAJA1, DNAJA2, DNAJB2, DNAJC6, DNASE1L2, DNM1, DNM1L, DNPH1, DPP10, DPP3, DPP6, DPY30, DPYSL2, DPYSL3, DPYSL4, DPYSL5, DSC1, DST, DSTN, DTD1, DYNC1H1, DYNC1I1, DYNC1LI1, DYNLL2, DYNLRB1, ECH1, ECHS1, ECM1, EEA1, EEF1A1, EEF1A2, EEF1B2, EEF1D, EEF1G, EEF2, EFEMP1, EFHD2, EHD3, EIF2B4, EIF2S1, EIF2S3, EIF3D, EIF3F, EIF3L, EIF3M, EIF4A1, EIF4A2, EIF4H, EIF5A, EIF6, ELANE, ELAVL4, EMC1, EML6, ENDOD1, ENO1, ENO2, ENO3, ENOPH1, ENPP6, EPB41L1, EPB41L2, EPB41L3, EPDR1, EPHA4, EPHX1, EPN1, EPS15L1, ERH, ERLIN2, ERMN, ERP29, ESD, ESYT1, ETFA, ETFB, EVPL, EWSR1, EZR, F2, FABP3, FABP5, FABP7, FARSB, FASN, FBLIM1, FBLN1, FBN1, FBXO2, FBXO46, FCGBP, FDPS, FERMT2, FGA, FGB, FGG, FHL1, FIS1, FKBP1A, FKBP2, FKBP4, FLNA, FLNB, FLNC, FLOT1, FLOT2, FN1, FN3K, FSCN1, FTH1, FTL, FUBP1, FUCA1, G6PD, GAA, GABARAPL2, GABBR2, GANAB, GAP43, GARS1, GDA, GDI1, GDI2, GDPD3, GFAP, GFRA2, GGCT, GGH, GJA1, GLB1, GLG1, GLIPR2, GLO1, GLOD4, GLRX, GLUD1, GLUL, GM2A, GMFB, GNA11, GNA13, GNAI1, GNAI2, GNAI3, GNAO1, GNAQ, GNAS, GNAZ, GNB1, GNB2, GNB4, GNB5, GNG12, GNG2, GNG3, GNG7, GNPDA1, GOT1, GOT2, GPC1, GPD1L, GPHN, GPI, GPM6A, GPM6B, GPR158, GPR37L1, GPRIN1, GPX1, GPX4, GRB2, GRHPR, GRM2, GRN, GSDMA, GSK3A, GSK3B, GSN, GSR, GSS, GSTM1, GSTM2, GSTM3, GSTO1, GSTP1, GSTT2B, GSTZ1, GUK1, GYG1, H1-0, H1-10, H1-4, H2AC12, H2AC21, H2BC11, HABP2, HADH, HADHA, HAGH, HAL, HAPLN1, HAPLN2, HAPLN4, HARS1, HBA2, HBB, HBD, HDHD2, HEBP1, HEPACAM, HEXB, HINT1, HK1, HLA-B, HMGB1, HNRNPA1, HNRNPA2B1, HNRNPA3, HNRNPC, HNRNPD, HNRNPF, HNRNPH1, HNRNPK, HNRNPL, HNRNPM, HNRNPR, HNRNPU, HP, HP1BP3, HPRT1, HPX, HSD17B10, HSD17B12, HSD17B4, HSDL2, HSP90AA1, HSP90AB1, HSP90B1, HSPA12A, HSPA12B, HSPA1A, HSPA2, HSPA4, HSPA4L, HSPA5, HSPA8, HSPA9, HSPB1, HSPB6, HSPD1, HSPE1, HSPG2, HSPH1, HUWE1, ICAM1, ICAM5, IDH1, IDH2, IDH3A, IGLL5, IGSF21, IGSF8, IGSF9B, IL1RN, IL36G, ILF2, ILF3, IMMT, IMPA1, INA, INPP1, IPO5, IQGAP1, ITGA7, ITGAV, ITGB1, ITGB8, ITIH1, ITIH2, ITPR1, JCHAIN, KBTBD11, KCTD12, KHSRP, KIF2A, KLK10, KLK6, KLK7, KPLCE, KPNB1, KPRP, KRAS, KRT13, L1CAM, LAMC1, LAMP1, LAMP2, LAMTOR4, LANCL1, LAP3, LASP1, LCN1, LCN2, LCP1, LDHA, LDHB, LGALS1, LGALS3, LGALS3BP, LGALSL, LGI1, LGI3, LHPP, LLGL1, LMNA, LMNB2, LORICRIN, LRP1, LRRC47, LSAMP, LSM12, LTA4H, LTF, LY6H, LYPLA1, LYZ, MACF1, MACROH2A1, MAG, MAL2, MAOA, MAOB, MAP1A, MAP1B, MAP1LC3A, MAP1LC3B, MAP2, MAP2K1, MAP4, MAP6, MAP7D1, MAPK1, MAPK3, MAPRE1, MAPRE2, MAPRE3, MAPT, MARCKS, MARCKSL1, MAT2A, MAT2B, MATR3, MBP, MCAM, MDH1, MDH2, ME1, MECP2, MGST3, MIF, MINK1, MLF2, MOG, MPI, MPO, MSN, MT-CO2, MTCH2, MTCL3, MTHFD1, MTPN, MUC5B, MUCL1, MVP, MYADM, MYH10, MYH14, MYH2, MYH9, MYL12A, MYL6, MYO5A, NACA, NADK2, NAE1, NAGK, NAP1L4, NAPA, NAPB, NAPG, NARS1, NAXD, NCALD, NCAM1, NCAM2, NCAN, NCCRP1, NCDN, NCEH1, NCKAP1, NCSTN, NDRG1, NDRG3, NDRG4, NDUFA10, NDUFA2, NDUFA9, NDUFB10, NDUFB4, NDUFS1, NDUFS3, NDUFS7, NDUFS8, NDUFV1, NEDD8, NEFH, NEFL, NEFM, NEGR1, NEO1, NFASC, NHERF1, NHERF2, NIF3L1, NIT2, NME1, NNT, NPEPPS, NPM1, NPTN, NPTX1, NQO1, NRCAM, NRGN, NRXN1, NRXN3, NSF, NSFL1C, NTM, NTRK2, NUCLEOLIN, NUDT5, OGDH, OLA1, OMG, OPCML, OR6C74, ORM1, ORM2, OTUB1, OXCT1, OXR1, P2RX7, P4HB, PA2G4, PABPC1, PACSIN1, PADI2, PAFAH1B1, PAFAH1B2, PAICS, PAK1, PALM, PARK7, PBXIP1, PCBP1, PCBP2, PCCA, PCCB, PCDH1, PCDH9, PCSK1N, PCYOX1, PDCD6IP, PDE1A, PDHA1, PDHB, PDIA3, PDIA4, PDIA6, PDXK, PDXP, PEA15, PEBP1, PEPD, PFDN2, PFKL, PFKM, PFKP, PFN1, PFN2, PGAM1, PGD, PGK1, PGLS, PGM1, PGM2L1, PGRMC2, PHB1, PHB2, PHGDH, PHYHIP, PHYHIPL, PIGR, PIN1, PIP, PIP4K2A, PIP4K2B, PITHD1, PKM, PKP1, PLBD1, PLCB1, PLD3, PLIN3, PLP1, PLPP3, PLS3, PLXNA1, PLXNA4, PLXNB1, PMP2, PNPO, POF1B, PON2, POTEI, PPA1, PPFIA4, PPIA, PPIB, PPM1H, PPP1CB, PPP1R1B, PPP1R7, PPP2R1A, PPP2R2A, PPP3CA, PPP3CB, PPP3R1, PPP5C, PPT1, PRDX1, PRDX2, PRDX3, PRDX5, PRDX6, PREP, PREPL, PRKACB, PRKAR1A, PRKAR2A, PRKAR2B, PRKCA, PRKCB, PRKCSH, PRKDC, PRNP, PRPS1, PRRT2, PRTN3, PSAP, PSAPL1, PSAT1, PSD3, PSMA1, PSMA2, PSMA3, PSMA4, PSMA5, PSMA6, PSMA7, PSMB1, PSMB2, PSMB3, PSMB4, PSMB5, PSMB6, PSMB7, PSMC2, PSMC3, PSMC6, PSMD1, PSMD11, PSMD2, PSMD6, PSMD7, PSME1, PTBP1, PTGDS, PTGES3, PTPA, PTPN1, PTPN11, PTPRD, PTPRF, PTPRK, PTPRN, PTPRS, PTPRZ1, PURA, PYGB, PYGM, QDPR, RAB10, RAB11A, RAB14, RAB18, RAB1A, RAB1B, RAB23, RAB2A, RAB35, RAB3A, RAB3C, RAB4B, RAB5A, RAB5B, RAB5C, RAB6A, RAB6B, RAB7A, RAC1, RACK1, RALA, RALB, RAN, RAP1B, RAP1GDS1, RAP2A, RBP4, RDH11, RDX, RGN, RGS7, RHOA, RHOB, RIDA, RMDN3, RNASE7, RNH1, RO60, RPH3A, RPL10, RPL10A, RPL11, RPL12, RPL13, RPL13A, RPL14, RPL15, RPL18, RPL18A, RPL22, RPL28, RPL30, RPL31, RPL4, RPL5, RPL7, RPLP0, RPLP2, RPN1, RPN2, RPS10, RPS11, RPS12, RPS14, RPS16, RPS18, RPS2, RPS20, RPS25, RPS28, RPS3, RPS3A, RPS4X, RPS5, RPS6, RPS7, RPS8, RPS9, RPSA, RRBP1, RTCB, RTN1, RTN4, RTN4RL2, RUFY3, RUVBL1, RYR2, S100A1, S100A11, S100A12, S100A13, S100A14, S100A16, S100A4, S100A6, S100B, S100P, SARS1, SBSN, SCARB2, SCCPDH, SCG2, SCG3, SCN2A, SCRN1, SDHA, SELENBP1, SEPTIN11, SEPTIN2, SEPTIN3, SEPTIN4, SEPTIN5, SEPTIN6, SEPTIN7, SEPTIN8, SEPTIN9, SERPINA1, SERPINA12, SERPINA3, SERPINB1, SERPINB2, SERPINB5, SERPINB6, SERPINB8, SERPINC1, SERPING1, SET, SEZ6L, SEZ6L2, SFN, SFPQ, SFXN1, SFXN3, SGIP1, SGTA, SH3BGRL, SH3BGRL2, SH3BGRL3, SH3GL2, SH3GLB2, SIRPA, SIRT2, SKP1, SLC12A5, SLC17A7, SLC1A2, SLC1A3, SLC1A4, SLC24A2, SLC25A11, SLC25A12, SLC25A3, SLC25A4, SLC25A5, SLC25A6, SLC2A1, SLC30A3, SLC3A2, SLC44A1, SLC4A1, SLC4A10, SLC4A4, SLC6A17, SLC7A5, SLC8A2, SLPI, SLURP1, SNAP25, SNAP91, SNCA, SNCB, SNCG, SND1, SNRPD2, SNRPD3, SNRPN, SNTB1, SOD1, SOD2, SOD3, SORBS1, SORD, SORL1, SORT1, SPARCL1, SPINK9, SPOCK2, SPRR1A, SPRR1B, SPRR2E, SPTAN1, SPTBN1, SPTBN2, SQSTM1, SRI, SRP14, SRSF3, ST13, STAT3, STIP1, STMN1, STOM, STOML2, STX1A, STX1B, STX7, STXBP1, STXBP5, SUGT1, SV2A, SV2B, SVIP, SYN1, SYN2, SYN3, SYNCRIP, SYNGAP1, SYNGR1, SYNGR3, SYNJ1, SYNPO, SYP, SYT1, SYT7, TAGLN, TAGLN2, TAGLN3, TALDO1, TBC1D10B, TBCA, TBCB, TCP1, TF, TGM5, THBS1, THY1, TKFC, TKT, TLN1, TLN2, TMED10, TMEM163, TMEM263, TMOD2, TMSB4X, TMT1A, TNC, TNR, TOLLIP, TOM1, TOM1L2, TPD52, TPD52L2, TPI1, TPM1, TPM2, TPM3, TPM4, TPP1, TPPP, TPPP3, TPT1, TRIM2, TRIM3, TSN, TTR, TUBA4A, TUBA8, TUBB, TUBB2A, TUBB2B, TUBB3, TUBB4A, TUBB4B, TUBB6, TXNDC17, TXNL1, TXNRD1, TYMP, UBA1, UBB, UBE2N, UBE2V1, UBE2V2, UBQLN2, UCHL1, UGP2, UQCRB, UQCRC1, UQCRC2, UQCRFS1, UQCRH, USO1, USP14, USP5, USP7, VAMP1, VAMP2, VAMP3, VAPA, VAPB, VARS1, VAT1, VAT1L, VCAN, VCL, VCP, VDAC1, VDAC2, VDAC3, VGF, VPS26A, VPS35, VSNL1, VTA1, VTN, WARS1, WASF1, WASL, WBP2, WDR1, WDR47, XPNPEP1, XRCC5, XRCC6, YOD1, YWHAB, YWHAE, YWHAG, YWHAH, YWHAQ, YWHAZ, ZG16B
Column: 13024_2025_817_MOESM3_ESM.xlsx-Supplementary_table_2-Unnamed_1

Paper: PMC11905455
